Gene lists read by software from the paper's tables and supplementary files (Rummagene). Names were converted to human gene symbols, whatever the organism studied; row order is not kept.

Genes (490): EPHA3, DIAPH2, MYH7B, ROS1, ZFPM2, PKHD1, USP34, TP53, SPEF2, WDR87, MAST3, NRXN1, PDYN, ELF3, MAPT, COL6A1, SLITRK6, ALPK3, ADAMTS1, ADGRL2, KMT2A, TAF1L, CDHR3, DSEL, ABCC9, LRRIQ1, DNAH8, BRCA2, DNAH7, CTNND2, TFAP2C, DNMBP, SALL3, ESYT1, KCNB2, OR10S1, ZNF804B, ZNF28, IQSEC2, POSTN, SEMA3C, LRRK1, COL3A1, NLRP5, ZNF804A, ITGA8, MYO5A, COL22A1, WDFY3, TSHZ2, KALRN, DMD, SMARCA4, DROSHA, MAP1A, HTT, GPR149, CFAP46, MAP2, OGG1, CEP350, COL5A1, CMYA5, PTPN13, DEPDC1, KCNG1, PIK3CA, ASPM, PZP, SALL1, MYO18B, IRX1, PKD1, TENM1, MAST4, RIMBP2, TMEM132C, DYSF, TAS1R2, PSD, NOTCH2, F13A1, ZSCAN1, ADAMTS3, LAMA2, EPS15L1, ABCA12, FBN2, CACNA1A, NHS, PDZD2, UBR4, RIMS2, PCDHA2, PKHD1L1, CUBN, SZT2, COL11A1, SPTB, ADGRV1, LOXHD1, LPA, SPTAN1, FIGN, HRNR, RNF213, TNN, IPO11, MYO15A, PCDH18, CTNNA3, PABPC5, SVEP1, WDR90, LRFN5, FRY, TPO, SYNE2, BRAF, CDH2, CACNA1E, PCDHA11, AKAP9, COL18A1, NYAP2, PPFIA2, GRIK2, OTOG, NRXN2, SYNE1, SAGE1, USP9X, ABCB4, MUC5B, ARHGEF10, DNAH2, PCDH17, ROBO1, TNC, CSMD1, HTR1A, SUPT5H, OR4A16, SPEG, NALCN, ADGRB3, CEP126, KIF26B, PTPN11, HSPG2, TEX15, TENM2, XIRP2, ZMYM3, PXDN, TET1, MAP2K1, SRCAP, ADGRL3, PRKCB, KSR2, SORCS2, MED13L, MAGI2, DLGAP2, VWF, PCLO, ANKRD12, LDB3, DNAH11, ASTN1, TAF1, COL12A1, TSHZ3, MYO3A, DENND4C, NELL1, PLCB4, CLSTN2, DCAF4L2, ASTN2, GRM1, LRRIQ3, KCNMA1, FNDC1, MED16, A2ML1, VCAM1, PPP2R2B, CHD8, RGL2, ITIH5, PDE8B, CHRM2, ATG2B, RIMS1, SCN1A, CSMD3, HIPK1, ANK2, ZBED4, ZFHX4, XIRP1, CDH12, GRIA4, ADGRG4, DNAH6, DNAH9, PTPRT, HMCN1, GLI3, AHNAK2, ABCA13, DCDC1, PCDH9, NF1, PBRM1, ZFYVE26, SMAD4, KCNH1, DCBLD1, ABCA1, CNTNAP5, CDH11, TRPM6, SORCS1, TTN, TRO, NTNG2, ZNF99, KRAS, GALNTL5, PLCL1, TRHR, CDH4, NLRP3, ANKS1B, LRRK2, CNTN6, DNHD1, NPAS3, MET, ARHGEF17, FLG, FZD10, GAB3, MAGEB5, KMT2C, FREM2, IQSEC3, FSIP2, MYEF2, UNC80, SLITRK5, COL4A1, ADCY1, RYR3, PTCHD3, NAP1L3, TMEM132D, PCDHA8, PLEC, PPFIBP2, MYH7, TOGARAM2, ATP9A, CACNA1H, PTPRU, SEC16A, DPP6, MYH3, CDH8, ADCY8, DPP10, TMPRSS15, ADAM12, PLCB1, DLC1, BRINP3, PCNX3, COL14A1, CDH23, OBSCN, MDN1, VCAN, CD163L1, NAV3, MON1B, NOTCH4, CDH9, RP1L1, ASAP2, NCAM2, TG, MACF1, PCDHA12, TNS1, GRIA1, DNAH5, NTNG1, PCDHA1, PCDHGA5, FAM193A, PCDH15, PTPRN2, GCN1, PODN, ADGRB2, RP1, FAT3, SMAD3, RBMXL3, SLC18A3, ATXN3, AK5, ACACB, AOC1, ACVR2A, COL7A1, LRRTM4, DST, SCN2A, MYT1L, AHRR, LTK, VPS13B, DOCK4, SETBP1, SDF4, CNTN5, TDRD6, HERC2, FYB1, GABRA2, LRP2, TNRC18, ERBB3, PHRF1, NBAS, ATM, HIP1, JAG2, ACAN, NBEA, SYTL2, APC, SLC6A3, CYP7B1, LINGO2, HUWE1, LRRC7, SDK1, CSMD2, ITPR3, SCN4A, TNXB, C10orf71, ANKRD36C, OSBPL6, POLQ, PTPRZ1, CNTNAP4, RTN1, OR9G4, LRP1B, FSTL5, IGFN1, FSCB, PRUNE2, MIB2, PDE4DIP, ATP10A, KMT2D, EXOC4, OLFML2B, RYR2, AHNAK, SCN10A, DNAH10, MYH8, OR5M3, WDFY4, ABCA4, GABRR1, PTPRS, STAB1, COL6A5, ABCA10, COL11A2, GRIA2, UNC13C, BCL9, MYO16, OR5T2, C6, ADAMTS17, HECW1, ABL2, OR8K1, KNL1, PRKDC, ARID2, URB1, CELSR1, HCN1, RELN, CNTLN, MYCBP2, EYS, LAMA4, ATOSA, PSME4, NRK, ADAMTS18, TECTA, SPATA31D1, DNAH17, ABI3BP, PDZRN3, PCDHA13, TDRD15, FBN1, ZDBF2, TRIM58, NUP188, DYNC2H1, ZEB2, ITPR1, ACVR1B, A2M, BRWD1, CTNNB1, CNTN1, DSCAM, PCDH10, DCHS2, ERBB2, MUC16, FAT4, FAT1, PTPRQ, PASD1, ANKRD30A, TBC1D32, ERBB4, SLITRK2, STXBP5L, USH2A, UMODL1, FRAS1, TRPS1, SEMA3E, NFKB2, SPTBN2, EXD3, COL6A3, FMN2, SOX9, NLRP12, THSD7A, PCBP1, PRKG1, LAMA5, ZNF521, SPTA1, LILRA2, FREM3, CR1, TIAM1, PIEZO2, TGFBR1, RESF1, FBXW7, TFAP2B, OGDHL, FLG2, SLC27A6, SACS, PGR, ROR2, CNTNAP2, SOX5, APOB, THBS2, CKAP5, LRCH2, C2CD3, LRP1, ARHGAP24, ALMS1
Column: pgen.1007200.s003.xlsx-a-S3_Table_OncodriveFML_results_of_the_MSS_tumors_a_and_mutation_content_of_the_genes_that_received
Caption: tumors. In total, 44 genes displayed a nominally significant P-value (<0.05) (Table a in **S3 Table**)  OncodriveFML results of the MSS tumors (a) and mutation content of the genes that received P < 0.05 in the OncodriveFML analysis (b).(XLSX)  Click here for additional data file

Genes (492): SPTB, HIP1, FYB1, GCN1, RTN1, NTNG2, COL6A3, PPFIA2, FLG, FNDC1, RIMS1, KCNG1, TDRD6, PCBP1, TP53, DSCAM, ABCA4, LOXHD1, ALMS1, LRP1B, SORCS2, TNN, IPO11, MYH3, ARHGEF17, TNRC18, TRIM58, SEC16A, ZNF521, ANKRD36C, FBN2, PPFIBP2, XIRP2, TNXB, LINGO2, PXDN, DNAH9, MYCBP2, PABPC5, KMT2A, TPO, ANKS1B, CMYA5, MIB2, DENND4C, PLCB4, ZNF804A, MET, ELF3, FLG2, MYH7, PCDHA1, DLC1, TENM2, GABRR1, ZBED4, F13A1, HUWE1, ADGRB3, MYO16, CYP7B1, ABCA13, CEP350, FIGN, ANKRD12, PTPRT, CNTLN, ADAMTS18, CACNA1A, DSEL, TDRD15, SETBP1, ADGRL3, TSHZ3, ACVR1B, BRINP3, KALRN, OR9G4, TMEM132D, DLGAP2, SLITRK6, SZT2, CTNNB1, HERC2, NLRP5, PCDHA11, ZFYVE26, ARHGEF10, DCBLD1, SLC18A3, PRKCB, THBS2, LRRTM4, COL6A1, C2CD3, FMN2, EXOC4, ABCA10, MYO18B, PKHD1, PKD1, ASTN1, PCDHGA5, HRNR, ADGRL2, LRRK2, PTPRZ1, HECW1, TMPRSS15, CACNA1H, PDZRN3, CEP126, TNC, DPP10, BRWD1, ZNF28, ZFPM2, TG, SORCS1, LRFN5, PIK3CA, MAP1A, KCNB2, CFAP46, PBRM1, PCNX3, GPR149, PPP2R2B, MAST3, PIEZO2, TNS1, COL11A2, RNF213, TECTA, AKAP9, DNAH11, DPP6, NTNG1, MUC5B, SCN10A, PCDH17, RBMXL3, FBN1, NBEA, OR10S1, ACVR2A, CDH11, NPAS3, ADAMTS1, PTPRQ, NALCN, FREM3, PCDH9, LRRC7, FRAS1, PCLO, PDE8B, CSMD2, OTOG, MACF1, GRIA1, ASAP2, ACACB, SPTAN1, FBXW7, ALPK3, A2M, KSR2, NRK, VWF, FAT1, GRIK2, SMARCA4, GAB3, CELSR1, LAMA2, LAMA5, NRXN2, ATP9A, WDR87, EPHA3, CNTN5, VCAM1, PZP, CSMD3, ABI3BP, ATP10A, SCN2A, RP1, SALL3, ESYT1, BRAF, VPS13B, DEPDC1, LDB3, NAP1L3, TRPM6, MDN1, XIRP1, FSIP2, PCDH10, MAP2, DIAPH2, TTN, ATXN3, PHRF1, MYEF2, A2ML1, EXD3, PTPRU, ADGRV1, COL7A1, RP1L1, PKHD1L1, CNTNAP5, WDR90, DST, TET1, NOTCH2, NLRP3, CTNNA3, TOGARAM2, CDHR3, ZMYM3, ACAN, ROS1, MAGEB5, LRRIQ3, KMT2C, NELL1, SOX5, PTPRS, PTPRN2, USP9X, CKAP5, RGL2, DCHS2, CDH9, NRXN1, PDYN, COL4A1, ADAMTS17, HSPG2, FZD10, PODN, PDE4DIP, OR5M3, SRCAP, EYS, FRY, RIMBP2, SVEP1, MYH8, HCN1, OGG1, KCNMA1, C6, POSTN, DNAH7, SYNE2, PCDHA13, ABL2, SACS, NLRP12, TAS1R2, SUPT5H, PASD1, HTT, TENM1, ABCB4, SDK1, COL22A1, MUC16, CD163L1, CDH12, SCN1A, ARHGAP24, TIAM1, GLI3, WDFY4, TSHZ2, ADGRB2, OGDHL, DNHD1, SPEG, SPEF2, AOC1, ADAMTS3, MYO3A, DOCK4, TRHR, ADCY1, NUP188, TRPS1, H4C2, CTNND2, ADCY8, SLC6A3, RYR3, ERBB4, PDZD2, CLSTN2, LAMA4, KRAS, MYT1L, PRKG1, WDFY3, OLFML2B, ATG2B, SMAD3, POLQ, CNTNAP2, ATOSA, ITIH5, CHRM2, SMAD4, RIMS2, CSMD1, LRCH2, PRUNE2, KCNH1, PCDH18, MYO5A, HMCN1, LILRA2, FREM2, MYH7B, NBAS, PLCL1, CDH2, DNAH17, BRCA2, SLITRK2, NCAM2, FSTL5, SPTA1, TGFBR1, USH2A, TFAP2B, DNMBP, IQSEC2, HIPK1, MON1B, COL5A1, PTPN11, PCDHA2, SEMA3C, VCAN, DYSF, EPS15L1, GABRA2, CNTN1, CHD8, PCDHA8, AHNAK, TBC1D32, GRM1, RYR2, MYO15A, UBR4, IRX1, GALNTL5, SYTL2, ABCA12, DCDC1, ASPM, MED13L, IGFN1, SDF4, ABCA1, SOX9, URB1, CDH8, PSD, C10orf71, ITPR1, OR5T2, COL11A1, CDH23, ZEB2, ITPR3, FAT4, OBSCN, DCAF4L2, DNAH2, TAF1, STXBP5L, SALL1, PLCB1, CNTN6, AHNAK2, UNC13C, AK5, TEX15, AHRR, ROR2, ADGRG4, RELN, KIF26B, DNAH6, PSME4, ADAM12, PCDH20, FAT3, LRRIQ1, PCDH15, APC, OR8K1, LRP2, MAST4, SLC27A6, COL6A5, DNAH10, JAG2, APOB, PTPN13, ANK2, NOTCH4, UMODL1, MAP2K1, MED16, ABCC9, THSD7A, DNAH5, COL18A1, COL3A1, ATM, ASTN2, ZNF804B, SCN4A, IQSEC3, TMEM132C, SLITRK5, STAB1, SPTBN2, NHS, ERBB3, DMD, ZNF99, BCL9, ROBO1, GRIA4, USP34, COL12A1, MAGI2, ZFHX4, UNC80, TRO, CUBN, ERBB2, CDH4, ITGA8, SYNE1, RESF1, ZSCAN1, NYAP2, ZDBF2, DNAH8, NF1, ANKRD30A, TFAP2C, HTR1A, KMT2D, SEMA3E, DYNC2H1, OSBPL6, DROSHA, LTK, SPATA31D1, NAV3, PCDHA12, FSCB, CACNA1E, PTCHD3, LRRK1, COL14A1, PLEC, NFKB2, PRKDC, MAPT, SAGE1, TAF1L, FAM193A, OR4A16, LPA, ARID2, GRIA2, CR1, KNL1, PGR, CNTNAP4, LRP1
Column: pgen.1007200.s003.xlsx-a-Unnamed_9

Genes (44): KCNB2, TFAP2B, PPFIA2, ATOSA, SMARCA4, DROSHA, ADAMTS18, SOX9, NALCN, SMAD4, APC, FAM193A, AKAP9, OR5M3, MIB2, TP53, BRAF, UMODL1, KRAS, CACNA1H, TRO, ABCB4, MYO3A, ZSCAN1, PDYN, ATM, FBXW7, ARID2, OR9G4, PIK3CA, FAT1, BRCA2, PTPN11, ACVR2A, PODN, FRAS1, SUPT5H, PTPRU, SLITRK2, ACVR1B, PSME4, DNMBP, CTNND2, ADCY1
Column: pgen.1007200.s003.xlsx-b-Unnamed_1; pgen.1007200.s003.xlsx-b-Unnamed_2

Paper: PMC5871010
